Paper: PMC4237722
Gene lists read by software from the paper's tables and supplementary files (Rummagene). Names were converted to human gene symbols, whatever the organism studied; row order is not kept.

Column: v1.xml-Table_1-Unnamed_0
Genes (9): CCL2 CCL3 CCL4 CCL5 CXCL1 CXCL10 CXCL2 CXCL9 LIF
